Paper: PMC8321898
Gene lists read by software from the paper's tables and supplementary files (Rummagene). Names were converted to human gene symbols, whatever the organism studied; row order is not kept.

Column: 41388_2021_1900_MOESM5_ESM.xlsx-Sheet1-Supplementary_Table_S4_Details_of_pairing_between_SPRY4-IT1_and_top_10_down_regulated_mRNA
Caption: To elucidate the underlying mechanism through which SPRY**4**  Supplementary Table S4
Genes (10): HMGB3, CD59, SMAD2, RRP15, ARHGAP28, ELOC, TMEM170B, ANKH, TYRP1, WDR35
